Paper: PMC9098388
Source: Rummagene, which extracts columns of genes from supplementary tables. Genes are given as human symbols even where the study used another organism, and not in the table's order.

Column: 41590_2022_1185_MOESM6_ESM.xlsx-2020_11_09_WT_N_1_ef-Primary_1; 41590_2022_1185_MOESM14_ESM.xlsx-2021_02_08_N_1_Ext7ef-Primary_1
Genes (5): C2, C3, C4A, C5, C6

Column: 41590_2022_1185_MOESM6_ESM.xlsx-2021_08_31_CBK_KD_N_3_gh-Primary_1
Genes (11): BBS9, C12orf57, C2, C3, C4A, C5, C6, C7, C9, PLAC8, SUPT20H

Column: 41590_2022_1185_MOESM6_ESM.xlsx-2021_09_07_CBK_KD_N_2_gh-Primary_1
Genes (8): BBS9, C2, C3, C4A, C5, C6, C7, PLAC8

Column: 41590_2022_1185_MOESM4_ESM.xlsx-2021_06_21_N_2_WT_N_2_NDI1_gh-Unnamed_6; 41590_2022_1185_MOESM12_ESM.xlsx-08_13_2019-Primary_1; 41590_2022_1185_MOESM12_ESM.xlsx-09_02_2019-Primary_1; 41590_2022_1185_MOESM12_ESM.xlsx-10_18_2019-Primary_1; 41590_2022_1185_MOESM7_ESM.xlsx-2021_10_19_WT_N_1_NDI1_N_2_6fg-Unnamed_6; and 2 more
Genes (14): BBS9, C12orf57, C2, C3, C4A, C5, C6, C7, C9, NUCLEOLIN, PLAC8, POLR3H, SUPT20H, TBL1XR1

Column: 41590_2022_1185_MOESM4_ESM.xlsx-2021_06_29_N_1_WT_N_2_NDI1_gh-Unnamed_6; 41590_2022_1185_MOESM4_ESM.xlsx-2021_06_18_N_1_WT_N_2_NDI1_gh-Unnamed_6; 41590_2022_1185_MOESM4_ESM.xlsx-10_02_2019_N_2_NDI1_N_1_WT_def-Unnamed_6; 41590_2022_1185_MOESM4_ESM.xlsx-2020_06_29_N_1_NDI1_N_1_WT_def-Unnamed_6; 41590_2022_1185_MOESM4_ESM.xlsx-08_19_2020_N_1_WT_N_1_NDI1_def-Unnamed_6; and 5 more
Genes (12): BBS9, C12orf57, C2, C3, C4A, C5, C6, C7, C9, PLAC8, SUPT20H, TBL1XR1

Column: 41590_2022_1185_MOESM12_ESM.xlsx-08_16_2019-Primary_1
Genes (12): BBS9, C12orf57, C2, C3, C4A, C5, C6, C7, C9, PLAC8, POLR3H, SUPT20H

Column: 41590_2022_1185_MOESM12_ESM.xlsx-09_23_2019-Primary_1
Genes (13): BBS9, C12orf57, C2, C3, C4A, C5, C6, C7, C9, NUCLEOLIN, PLAC8, SUPT20H, TBL1XR1

Column: 41590_2022_1185_MOESM13_ESM.xlsx-2020_12_02_WT_N_1_NDI1_N_1_hi-Primary_1; 41590_2022_1185_MOESM5_ESM.xlsx-11_17_2020_N_1_WT_N_1_QPCKO_AOX-Unnamed_6; 41590_2022_1185_MOESM5_ESM.xlsx-01_08_2021_N_1_WT_N_1_QPCKO_AOX-Unnamed_6
Genes (8): C12orf57, C2, C3, C4A, C5, C6, C7, C9

Column: 41590_2022_1185_MOESM13_ESM.xlsx-2020_12_02_WT_N_1_NDI1_N_1_hi-Secondary
Genes (6): ACKR2, CENPX, DIO2, DIO3, MAB21L3, UBA7

Column: 41590_2022_1185_MOESM13_ESM.xlsx-2021_08_09_WT_N_2_e-Primary_1
Genes (5): C2, C3, C7, C9, SUPT20H

Column: 41590_2022_1185_MOESM13_ESM.xlsx-2021_08_11_WT_N_2_e-Primary_1; 41590_2022_1185_MOESM13_ESM.xlsx-2021_08_10_WT_N_2_e-Primary_1
Genes (5): C2, C3, C4A, C7, C9

Column: 41590_2022_1185_MOESM8_ESM.xlsx-2021_11_30_WT_N_2-Primary_1
Genes (6): C2, C5, C6, C7, PLAC8, SUPT20H

Column: 41590_2022_1185_MOESM8_ESM.xlsx-2021_10_28_WT_N_1_NDI1_N_2-Primary_1
Genes (9): C12orf57, C2, C3, C4A, C5, C6, C7, C9, SUPT20H

Column: 41590_2022_1185_MOESM8_ESM.xlsx-2021_10_28_WT_N_1_NDI1_N_2-Secondary
Genes (7): ACKR2, CENPX, DIO2, DIO3, MAB21L3, UBA7, USE1

Column: 41590_2022_1185_MOESM8_ESM.xlsx-2021_11_16_WT_N_1_NDI1_N_1-Primary_1
Genes (5): C5, C6, C7, PLAC8, SUPT20H

Column: 41590_2022_1185_MOESM10_ESM.xlsx-07_05_2019-Primary_1
Genes (12): BBS9, C12orf57, C2, C3, C4A, C5, C6, C7, NUCLEOLIN, PLAC8, SUPT20H, TBL1XR1

Column: 41590_2022_1185_MOESM7_ESM.xlsx-2021_11_02_WT_N_2_6fgmn-Primary_1; 41590_2022_1185_MOESM7_ESM.xlsx-2021_11_03_WT_N_2_6fgmn-Primary_1
Genes (10): C12orf57, C2, C3, C4A, C5, C6, C7, C9, PLAC8, SUPT20H

Column: 41590_2022_1185_MOESM7_ESM.xlsx-2021_11_16_WT_N_1_NDI1_N_1_6fg-Unnamed_6; 41590_2022_1185_MOESM7_ESM.xlsx-2021_11_22_WT_N_1_NDI1_N_1_6fg-Unnamed_6
Genes (5): C12orf57, C2, C3, C4A, C9

Column: 41590_2022_1185_MOESM14_ESM.xlsx-2021_08_09_N_2_WT_Ext7c-Primary_1
Genes (5): C12orf57, C3, C4A, C6, C9

Column: 41590_2022_1185_MOESM14_ESM.xlsx-2021_08_19_WT_N_3_Ext7c-Primary_1
Genes (6): BBS9, C12orf57, C2, C3, C5, C7
